Gene lists read by software from the paper's tables and supplementary files (Rummagene). Names were converted to human gene symbols, whatever the organism studied; row order is not kept.

Genes (2026): KL, RBPMS, PHF3, BLK, HOMER2, GRIA4, RPN2, IFFO2, RPRD2, ESR2, PURG, SALL1, ALAS1, SZT2, TGM2, KCTD1, CCT8L2, XKR6, CDC16, LEPROTL1, RAP2B, ZNF648, YKT6, SERPINA5, MYOM3, HPS3, GALNT4, FER1L6, CLEC10A, FBN3, CELA3B, DSCAM, ITPR1, TAF5L, CRISP2, KIF1C, UBXN7, LAMB2, MDGA2, EVPL, LHX5, PDCL, CABP5, CCT2, GLRA1, CYP4F8, RANBP10, FCN1, EFCAB6, CAMSAP3, MPRIP, HMCN1, ARMC2, ARHGEF10L, KRT8, OR4D6, A1CF, POPDC3, SNX16, TINAGL1, GRIK1, SYNGR1, SFXN5, ZBED6, N4BP2, CACNA1S, CASZ1, MUC16, GRM3, VCX3A, PHLDB2, BCAR1, IL16, BCL2L11, TCERG1L, SEPTIN12, NCOR1, SLC15A3, FSIP2, HFM1, NOX1, MAST2, GPR63, TIGD3, VPS4A, NOC4L, CYP4A11, KCNK13, PRSS35, TNR, NPC1, REP15, CTNNBIP1, NDC80, IDO1, ANK3, SPHK1, CCSER2, RGMA, MRE11, ACACA, FPR2, TJP1, SMG7, PLXNA2, EPO, PAM, PGBD4, ATP13A5, LHX1, SRSF4, TANGO6, CELSR3, CCDC134, CTNNA2, SYNE1, VWA7, GAL3ST3, MROH2B, MCM8, CHRNA4, HUWE1, WAS, ADPRM, BNC1, COL12A1, TSPOAP1, PKD1L2, VWA5B2, CUBN, CFAP100, CDYL2, NAALADL1, ZNF623, FAM111A, UBE2D3, KCNG2, FRYL, LY6D, ATR, SMC1B, OR8J1, KCNE5, GFOD2, LCT, RBL2, DNHD1, NUP153, MAS1, CCDC74B, KIAA0319, IQGAP2, MCM9, IQCH, CPLANE1, SAMD9, GPR32, RAB28, HS3ST3A1, MAG, CBLL2, TRPM2, NKAP, MUC21, CSMD1, ARHGEF28, C19orf67, CS, INTS6L, CDH20, PDZD2, TREML4, POU3F1, AK1, APOBEC4, TRIML1, MYCBP2, TAAR6, NRTN, WASHC4, GPR19, KCNA4, UGT2B15, PTPRH, RFX4, RYR3, IGDCC4, ZNF493, ASMTL, MYOG, CYP4X1, ZNF467, RPUSD2, PHGR1, EPHA10, PXDC1, INTS1, MUC12, ZNF728, PCDHGA7, GPM6A, SACK1F, CACNG8, ADGRG4, PKP1, TMED5, TTLL12, TENM1, COL2A1, BPIFB4, EPHA5, TRPC7, SLC25A22, PSD3, KCNN3, LIPT1, ZNF831, PLEKHG2, RDH5, DCC, PADI1, FAM186A, DRGX, RB1CC1, CHST15, DNAH10, LRRC43, OR5L2, TMEM132E, MTNR1A, DLG2, DNAH9, PIK3R5, SMURF1, ZNF154, DNA2, PPP1R14A, GABRA3, CATSPERG, POLR2B, ITGA3, ALPK3, UGT2B17, SPMIP4, RHBDF2, ZDHHC17, DTHD1, TAF2, MYLK3, HEMK1, COL6A3, RFC4, FAAH2, RYR1, C2CD2, PPP1R3A, ZNF703, IZUMO4, PRLR, TRIML2, TPR, TCHHL1, KAT6A, RBP3, SEMA3E, NUP98, EPPK1, ATAD2B, RPUSD3, RUSC1, CAMKV, MEX3B, PPP3R2, RGS9, GPR15, RGL1, OVGP1, DNAH3, MNX1, FBXW10, CD226, EPHA7, HECW2, LCE2B, BACH2, VCAN, CSMD2, E2F8, PACSIN1, SCN5A, MAGI3, HAL, TTC17, TM2D3, SPINDOC, ADAMTS6, ZBTB33, SLFN5, DNAAF6, PAK1IP1, AFF2, EYS, NEU2, COX10, TMEM86B, ANLN, FLRT1, NFASC, SCNN1B, CFAP47, ZFYVE9, GDAP2, IGFN1, MTCL1, CCN5, GK5, PMFBP1, ARHGEF17, EGFR, KLHL32, SIPA1L3, CACNA1B, HLA-B, ZNF592, SLC25A25, ARHGAP44, MGLL, GDPD3, NCR1, RIN2, OGDHL, SEC14L6, TRIP12, MORC1, MAP1B, DDC, UTP6, OR2H1, SLC4A8, GSTA3, QRICH2, PNOC, USHBP1, THBS4, OC90, SDHA, HAO1, DYTN, C1orf116, PPEF1, LGI4, ZNF595, KCTD3, RTN4, SPATA13, SLC35E1, NLRP3, CARS1, KCNJ5, PKD1L1, SEC24B, CD14, SYCE1, GLT8D2, KMT2A, CUX2, AIF1L, SLC43A1, RAI1, OR6B3, RSPO3, BET1L, ME1, PDS5A, GARNL3, H2AC16, WNK2, SYTL1, USP5, EPB41L4B, SACK1C, TMEM150B, EHD3, TIAM1, CCNY, PRKD2, COL3A1, CLDN2, SLC17A6, CELSR2, DLGAP1, UNC119, TTC12, TEP1, ANKRD45, PDIA6, CFAP61, NHS, SECISBP2L, DNAH1, RGS6, TOP3A, ZNF547, TLE2, DNAJC5, CCDC102A, APOBEC3B, TACC2, EPHA8, USH2A, CRTAM, GNE, NSDHL, FCRL3, F8, TPH2, MINPP1, DDX31, ESAM, FBLN2, VNN1, GPRC6A, FNIP2, ARMH4, ADCY7, OTOP1, TMC5, TRIM2, ARHGAP23, SACK1H, PTPRS, RNMT, MCM3AP, GIMAP6, PLD4, TMCO4, PIEZO2, MGP, CD96, EVI5, TOX3, STARD9, CCDC61, DNMT1, BAG6, ADAM15, ATRX, CCDC186, SRGN, OR4D5, ECE2, CSRNP1, HIPK1, RNF17, EHBP1, EXD3, FAR1, CWC22, CIPC, OLFML2B, DOK5, FZD10, CNTROB, LAMA5, ETNK1, NLRC5, LHX6, PCDHB11, TSC22D4, SUN1, NCOA3, PLD2, KLF9, EFS, OLFM4, ADGRB3, SPINT1, SFTPA1, NOL4L, POLA1, KANK1, SAXO4, OR51F2, L3MBTL2, EMILIN3, TMEM232, SLC38A10, SLC28A2, CCER1, HIVEP3, PCDH7, LOXHD1, PCDH11Y, TDRD6, TBX3, RUFY2, APAF1, ZNF570, ATOSA, BCL2L13, JAKMIP1, AHDC1, MADD, WDR81, C1QTNF1, PITRM1, IL36G, PRAG1, SOAT2, PHACTR4, RBM34, LGSN, SPATA25, BTNL2, SPTBN5, ITGAE, SLC6A17, FREM3, MMP28, STAU1, DNALI1, DUOX2, KBTBD3, NUGGC, DLGAP4, MROH8, ACP2, JPH1, RNF135, ADAM8, LGALS4, ZNF260, MOV10, FZR1, KRT79, ZNF626, CDHR3, ZNF502, ARSL, KRTAP4-8, ERMARD, LRRC31, PCDHB1, SIK1, MIGA1, CARMIL2, ANAPC2, SH2B1, ARHGAP20, ALOX15, BAAT, PDCD11, PRR29, SLC44A5, RAPGEF1, STMN4, GIN1, KRT35, PAPPA, RHBDL1, RHOH, SERPINA7, LRRCC1, PITPNM1, DENND1A, RB1, DSE, CALHM5, SMOX, CYFIP1, KCNN1, FBH1, DNAH8, LHX8, ROS1, VPS13D, STK39, RAD23B, CCDC32, OR5B21, PNPLA8, NISCH, ZNF197, ARHGAP39, DOCK3, CHD9, DENND4A, NOM1, TICRR, CDK14, ANKRD11, SDK1, PCDHGB2, OPCML, SAMM50, GJB6, ABCA13, SERPINB4, ARHGAP15, ZMYM3, SPATA2L, SPEN, GABBR2, PADI3, BCAS3, DHX36, USP31, SSTR3, PTAR1, B3GNT3, ACACB, OR2G2, ITGB1BP2, EPB42, OR3A1, RARB, CHADL, DLX6, REST, ATP8B1, NIN, MYBPC1, CEP170, ALPK2, KRTAP10-7, NSMF, PTPRF, PDE4C, PARP8, MPST, ERAP1, IFT122, NOL6, ZXDB, CC2D1B, KLF12, VPS52, ZNF462, PLEC, TIE1, TRAM1, CDK18, LMAN2L, TGFBR2, PAH, LHFPL7, RIOX1, C10orf71, SLC39A12, STARD13, GNPTAB, CELSR1, ZNF469, RGS22, NKD2, CLCN2, F13A1, TCF20, LRRC4, DBT, RIC8A, KLB, LPIN3, RASGRP4, STAT5B, CAPN8, SLCO5A1, CCDC33, DDHD2, STXBP5, SLC61A1, ETV7, ACO1, MED26, ZNF750, FAM13B, OSBPL1A, PSMD14, DHX37, RBBP8NL, SPTBN1, COBL, FAM43B, PSME4, GJA10, PSKH2, PLEKHH1, OSCAR, ZSCAN5B, SKIL, C10orf88, ZNRF3, ZFHX4, GLCE, FLNA, HDAC7, NDUFS7, RHBG, MEIS1, BAG5, ACSL6, GABRQ, MYH4, SLC4A4, PPP1R10, SLC47A2, ATP10A, SRCIN1, TRABD2B, ZNF521, SPAG1, MLC1, ARMC8, YIF1A, KRTAP5-10, CCDC88C, NSD3, OR6C3, KIF18B, TMEM132B, CD1A, CRYL1, H3-4, JARID2, HOXA7, FOXN1, HCN1, ASIC2, DCXR, VEGFD, SUSD2, ABCA3, RNASE4, UNC80, OSBPL11, MYO5B, OR5A2, PSMD1, CYLC1, ADD2, PARP6, COL19A1, STXBP5L, TMEM245, LINS1, DEPDC1B, KCNIP4, GDF7, ATP8B3, FSHB, GPR179, HARS2, ELFN2, XYLT2, JMJD8, SHB, UBQLNL, LIMA1, GDPD4, TUBGCP6, LPA, ICE1, HYCC1, KIAA0753, GRIK2, TOP2B, AGAP2, GCFC2, SYNE2, ABCA8, ZFP62, CCR3, FAT3, KDM5A, MFSD2A, PHF12, MRPS27, CDHR4, ATG9B, CCDC92, CEACAM5, PCDHA10, DLG3, PAX7, PPP1R3F, RAG1, OR6A2, PTPN12, RHAG, OBSCN, RAPGEF4, DHX38, TAF12, SMCR8, MYT1L, PARD3, TRIM7, FAM184A, TMEM131, GTF2H4, FGR, PANK4, SLCO1B1, ACSBG1, ABCC8, AMBRA1, MYBPC3, MID1IP1, TMBIM1, SPATA31H1, SORBS1, LTBP4, ZNF665, LRRC30, CEP120, MYO16, WSCD1, C16orf89, GRIN2B, INPP5F, ADAD2, KRTAP25-1, ZNF214, MAN2A1, PSMD8, ZNF445, EXOSC3, SCN2A, SLC25A43, KLF11, CRHR2, CFAP65, TMC2, SLC25A44, ZBTB10, CRIPTO, POLK, IGSF23, ELMO2, PTPRM, BLTP1, ARHGAP36, F5, OR6K6, AEN, PRKCB, DSCAML1, OR5B2, MED12L, RASGRF1, IRF3, FBLN5, SLC13A1, FICD, ALK, SAMHD1, ARMC5, PWP1, ADGRG1, ADAMTS5, MYOM1, CRYBB1, BCL11A, SH2D3C, DNAAF3, PAOX, FSTL5, SH3TC2, KLHL17, KCNQ3, CNTNAP3, TRIM41, BRCA2, EPM2A, EPRS1, EXTL1, HOOK2, AURKB, TNN, GPLD1, SLC9A7, LAMB4, ERN1, ADAM2, CEP95, PCDH12, TMEM98, XPO1, FAM151A, PPP5C, UGT2B28, ZSWIM6, PRR23B, OR51B4, LRRC7, USP39, IL2RG, NCOA7, FANCD2OS, ADAMTSL4, KRT77, ALOX12, PRDM4, PRKCG, C6, ECSIT, GLIS3, CCDC110, PEAR1, PLB1, LYST, CHDH, COQ9, PLPP4, ADAMTS8, GPAM, TLK1, LGALS3BP, MCFD2, WIPI2, FLRT3, RAPGEF5, RRP7A, ZNF230, POLR1A, RAC3, HS3ST1, POT1, TGFBR3L, IRS4, TRPV3, GRIA2, CENPM, BOP1, COL18A1, SLC8A3, NDUFAB1, LSM14B, SLC5A2, PLXNB1, GALNT9, OR6N2, TRPM8, LIAT1, ZNF418, DNAH7, TPRA1, SENP7, IQSEC1, UTRN, AMPD3, CIMIP1, DDX27, POP1, HPS5, CDRT15, SIRAL1, NCOR2, ZNF536, FERMT2, ZNF318, LRP1B, NOS1, IL13RA1, CASQ2, HELZ, PLA2G4E, SIGLEC12, TXNRD2, DCAF4L2, DHX8, BICD1, KCNJ9, OR10C1, RORB, TRIM56, PLAC8L1, ATM, COPB1, BRWD1, FKBP15, TBC1D10A, GRAP2, EMC1, FRY, FRAT2, CSF1R, CNGA4, XPO5, SETD1B, FBXO40, WIF1, FAN1, GOLGB1, TKFC, PTEN, NT5E, CATSPERD, OR7D2, ZNF568, SFMBT1, RAB36, MEP1B, CERS6, ABL1, SPRY1, ERICH3, A4GNT, ZNFX1, LRRIQ1, SBF2, ZAP70, AOPEP, FCGBP, KCNG1, DAZL, GNAI2, PRRT4, FHOD1, PLCD3, UTP20, CAD, VIL1, DPP9, MYH10, DNER, CACNA1E, SLC6A14, ADARB1, OR52E2, CHGB, VN1R2, MID1, SMC2, CHAMP1, NCCRP1, SOWAHB, AMFR, MANBA, KLHL1, DUSP10, ESYT3, SWAP70, LRP4, AMPD1, HEG1, TRIOBP, ZNF451, OR7G3, TRMT6, TAOK3, ITGB1, KCNK2, PDZD4, PLEKHA4, COL1A1, BCL2, MED23, GBA2, AHNAK, UGT8, CAMK1, CCDC150, AFM, KIF14, NDUFA6, TAF9B, LMOD2, DSPP, USP47, ABCA7, ZNF804B, USH1C, ADAM9, MOSPD2, HDGFL2, HERC2, GNA12, USP34, ANPEP, CLVS2, DENND1C, ALMS1, SLITRK1, IGDCC3, CNTNAP4, OR1N1, FRMPD4, TRIP11, PIGL, APOB, SPICE1, FAM133A, WDR24, CPAMD8, CEP128, CD300LF, FES, EXOC7, PCDHGA11, EPS8L1, SELENON, GON4L, THEMIS, SLIT3, SYNPO2, HECTD1, CCDC120, GRM1, SACK1A, NCOA5, RNF150, TRIM55, OPLAH, ATF6B, CCNI, ORC3, UBE4B, PLPPR2, SLC26A9, NTRK2, GMIP, MICAL1, REEP2, DNAH2, SEMA3B, ATRNL1, RHOC, NRK, TRIM72, OR4C46, FRS2, ACTL6A, FAM171A1, TFAP2A, TMTC1, TRPS1, RPRD1B, COQ10B, AK7, PKDCC, WDR1, NFKBIB, RBM10, SHCBP1, CLEC9A, UNC50, SLC44A4, DGKZ, AXIN2, PTGR3, CEP57L1, PFN3, SPHKAP, CRLF3, KRTAP6-1, TMC3, BAG3, NALCN, ZNF93, COL20A1, UNG, KDM3B, FZD3, TMEM132D, MIDN, MUC2, MEI1, AP5B1, OCEL1, SLC16A2, CCDC178, GRIK3, METTL5, IFNLR1, MYO7A, SMYD1, ZSWIM5, PSMD11, XKR4, OR2AG2, ZC3H4, WNK3, OR5AK2, SPMIP7, MYH9, SLC38A5, CTNND2, SNRPN, FSD1, PHKB, FANK1, OR4X1, OR5AU1, CARD10, MYLK, LRRC8D, ANKRD31, TTN, SLC45A1, MED12, SERPINC1, CFAP20, GFRA2, MYRF, THUMPD2, DNM1L, SCN7A, KCTD7, FHOD3, OR2M5, RPGRIP1, KCNF1, OR10X1, STAT4, PPEF2, RBM27, ATP2A1, NRXN1, SLC6A7, LUZP1, MLYCD, ALG14, MYOCD, KCNA1, KIF4A, SLC75A1, WDR72, ARID3C, TNC, USF3, BTNL3, CFH, MYO18B, ADGRV1, FUBP1, MTOR, CEP350, SGTA, IKBKB, LONRF3, CFAP157, MSMP, ACTC1, SPATA31E1, PKD1, PRPF8, KCP, PARVB, FBXL16, FBXO34, PRR12, KRT33B, NDUFA1, CD19, HUS1, DNMBP, ZC3H7A, TPSD1, LILRA5, PARP9, RASGRP1, ZNF398, NTRK1, WNT10B, CC2D2A, SLC1A5, NF1, LILRA4, ZNF574, NARS1, HOXD8, OTOGL, ZC3HC1, GZF1, CEP152, RGP1, SPPL2B, TTYH2, NCAPD3, ATG2A, ZNF365, PHOX2A, CACNA1C, ERN2, KRTAP4-5, LMAN1L, BEX5, DDX43, GATAD2B, XYLT1, IL17B, ZKSCAN2, RPGR, MUC3A, GRID2, OR5H15, HECTD4, SRI, DNAAF5, SPATS2, PCDHA5, MUC6, OR51M1, PLAG1, EPS15L1, SLC17A8, CYTH1, RPL18, COPS3, CNTNAP1, MYORG, OR10H3, UCHL5, DOCK2, ALG6, DNAH17, SLC7A7, CCDC60, ETNK2, KMT2C, LECT2, HLA-DQA1, MAGEB6, MTIF3, CCDC146, KCNA7, ODR4, PLXNB2, SLC43A3, MAT2B, ALS2, WDR47, LRTM3, TGFBRAP1, TP53, SYT3, NR2E1, UTP25, HIVEP1, AXIN1, FGF7, CYP27A1, MAGEL2, CNN1, CASP7, VPS13A, CYP4B1, MTUS2, USP14, NPAS2, FAH, PIK3C2B, CRISP3, SRP54, TICAM1, ASL, FHIP2B, OR2A25, TNKS2, CYP2S1, PABPC3, ACTN2, BANK1, CSPG4, TXNDC15, DAB2IP, LRRC4B, DMRT1, THOC2, SLCO1A2, IRF8, PARP15, USP8, DHX30, WDR19, CENPF, MYO3A, IGSF9, ADORA3, RYK, PPIL2, OR5L1, COL28A1, EFCC1, VPS28, SACM1L, STX3, VWDE, COPS6, FRRS1L, EOLA1, DNAH6, PDE1C, PBX2, IGFALS, BPIFB3, PDE1B, TTLL9, TRIM10, PDGFRB, ISG15, NUMA1, RADX, ASTN1, KMT2B, THSD7A, CARMIL3, IL17RA, ABCC3, KIF5B, SYBU, COX18, MARCO, ZC3HAV1, DGKK, SLC26A3, HR, PRRX1, WNT7B, YAF2, RAPGEF2, DMD, HMGB4, OR6B2, ATP12A, STX1B, TP53BP1, ENTHD1, PLXND1, ETNPPL, IRX4, RBFOX1, PLD5, ZNF449, MARCHF10, KLHL34, EMB, MPO, OR10Q1, PCNT, NIBAN1, UBE2O, USP40, QTMAN, CLDN6, CARMIL1, SLC5A4, ZSWIM8, SEMA5A, ZNF793, AMER1, ASGR1, MYO1F, OR5K4, MYBBP1A, TOP2A, PAX8, GGNBP2, RAP1GAP2, ZNF490, OR2T1, CCDC170, ZNF729, KIF24, OR7A10, AIFM2, CXXC1, OPN1LW, LRMDA, SRSF5, WDR49, HPSE2, TEX10, ZNF285, ANK2, CFAP251, ALKBH5, DOCK7, SLC10A6, RAD51AP2, PLIN3, ASB10, STAB2, PHF8, SHANK1, PPHLN1, JCAD, BTAF1, MAPKAPK2, CLK1, MED1, LRRC47, TMEM266, NOL9, ISM1, DST, CILP, BCL9L, SNED1, PIEZO1, SVIL, OR4K1, TNFRSF11A, RNF213, FOXA3, MUC19, STK17B, APC2, CYP4F2, HNRNPUL2, ERICH1, INTS4, BCL2L12, MYO9B, KIR3DL2, SNAPC2, CCDC138, ZPBP, KDR, RTTN, ITGAM, HRH4, SLC39A7, CELF2, CYP2E1, SYPL2, KIF4B, LAMA3, LGR5, PRKDC, SERPINA11, KCNA6, PPARG, KCNH8, PLIN1, LINGO4, PSAPL1, DLEC1, CFAP43, ITPR3, TNIK, TINAG, SEMA7A, DNAH12, ACSL3, UBQLN4, KPRP, DAB1, SPON2, XIRP2, MYBPH, OR8U3, FUT2, TBC1D28, NFATC1, APOBR, DCAF6, KRTAP24-1, BCL2L14, FAM131A, RNASEL, MPP1, MCF2L, SERPINB11, OR6C4, MUC17, ST14, TOPORS, ANKRD18B, POLR2E, ADARB2, SAP18, ZNF77, SLC5A5, CD69, SHPK, PCDH15, ZNF280B, GTF3C3, SBF1, GPATCH8, MEMO1, TSC2, PLEKHB1, CUL5, TTLL1, DPP6, DACH2, SORBS2, AGBL1, CD84, ITIH6, PITX2, APBA1, WWP1, ST3GAL1, PWWP3B, EXOSC10, PPP1R21, SEZ6L, CCDC102B, DDI1, CCM2L, CRB1, CDH1, EPHA3, TF, SOX3, WDR64, DBF4, WHRN, TTLL2, SLC16A1, HEATR6, CFAP57, BMPR1A, GGH, MAGEC1, LPO, C1orf56, LENG9, RAP2C, PCBP4, CRTC3, ADAM23, MADCAM1, THBS2, SERINC2, KCNJ15, SCN10A, LRRC27, PPP2R5B, ENPEP, NAP1L4, SAXO1, MRAP, LRBA, PCDHA1, FAM47A, PLCH1, ZNF226, CDCP1, NEBL, ZBTB8B, PTPRT, SETX, LRGUK, CYP2C19, REEP4, BRD8, CSMD3, HEATR5A, CHST11, FASN, P4HA2, PRAME, WWC2, GNAS, PGAP1, PABPC1L, CFTR, PPP2R2C, ZC3H7B, HIC2, FBXO8, MYPN, NPHS2, PTCHD4, TRMT44, KIDINS220, NSMCE1, CHRNA3, GATA3, CUL7, SLC35A2, SIGIRR, FBXL17, ANO3, MYSM1, KIF7, DPH5, PLPPR4, PTPN14, NLK, TSHZ1, RABL6, ELMO3, RTN1, NMNAT3, SPATC1, ZNF281, STX4, ZNF518A, GRM6, SLC25A12, TNFRSF18, SPATA22, ITGA9, NT5C1A, TRMT61A, RP1L1, LRIT1, VIPAS39, EPB41L3, DIDO1, GNB1L, RIOK2, HS6ST1, ZNF185, CHRDL1, AFAP1, ZP2, PROKR2, SLC20A2, PRR18, GAB1, MAFG, XIRP1, CPXM2, OCRL, MYO15A, EFEMP2, ZNF670, SERPINB3, CYP7B1, ABCA12, LINGO1, DNAJC28, TPO, SSR4, CDC42EP1, CSF2RA, KIR2DL3, ZMYM4, CSF2RB, SEPTIN1, P3H3, SLC52A1, ZSCAN29, PDE11A, AKR1B10, DOCK6, PIP5K1A, CD1E, TTLL6, TACR3, PPARGC1A, GNRHR, MARCHF6, EPHX4, RHPN1, GRIN2D, LRRK1, RPTN, CNGA2, SIGLEC9, LNX1, HGF, SSH2, FBXW10B, PLSCR2, MAP3K9, STT3A, KANSL1L, POPDC2, BCOR, TRIM24, TRPM3, BRCC3, CACNG5, OBSL1, ADAMTS14, BMP5, NLRP5, IGSF21, NR1H2, CCNP, PLIN4, VEPH1, KLHDC3, ZNF213, TELO2, ATP6V1A, SMARCA4, MUC7, PRR35, CLEC16A, COL11A1, EMP2, SMG6, DNAH5, CYP46A1, ERICH4, SLITRK5, IZUMO3, LILRB2, WDR91, LMO2, SPATA31D3, KCNH1, ZC3H13, SART1, PCDHA13, GAS2L2, SIMC1, MAGEA12, ZNF554, DPF3, CCDC7, SYNPR, RIN3, MVB12A, AKAP9, ARHGEF6, GRK6, TBATA, PSG5, REV3L, SERPING1, FRRS1, COPA, HNRNPA2B1, POU6F1, CAMTA2, CLDN1, PKP4, DNAH11, BMP2, LRRC8A, PCDHGA8, DCAF15, FNDC5, KLHL30, MROH5, PTK7, TEKT3, CCDC148, SSTR5, SPATA18, SETBP1, HSPG2, DSC1, OR6T1, SMARCAL1, PCK1, FBN2, SLC17A9, KRT1, NSD1, HCN4, FAT1, MEF2C, LMBRD2, CRMP1, ZNF814, DOT1L, EDDM3A, RNASE1, VWF, RDH12, PRR27, ZFPL1, MARCHF3, OXTR, NPFF, MAX, OAS3, UGT3A1, EPS8L2, HEPACAM, CCDC71, PLA2R1, DCAF8L1, DAO, TNS2, ADAMTS3, TMEM8B, C6orf132, HNMT, PLEKHD1, ABCA5, AMACR, PRSS16, GPHN, OR51G1, ALDH3A1, CHRNA5, CXCL14, KCNQ5, CCL25, FKBP9, SIRPB1, TGFB1I1, GGT6, PRDM10, BLM, ROCK2, GRIN2C, CD47, PCNX2, MAPK10, EML3, OR5M9, TENM2, ABCC4, FAT2, GPR37, CORIN, OR6N1, BIRC6, GRM4, EXOC3, KIFC2, ALOXE3, PROB1, SAMD7, USP49, OR4P4, HSF5, DGKI, PPP2R5D, KIF3C, MFN2, ZNF711, ZNF302, GUCY1A2, SBNO2, SORL1, RWDD2A, PPFIBP1, MON1B, BLMH, ZNF804A, IPO9, TDRD3, POU2AF1, NEK4, DTWD1, EPN1, PDIA2, CHST7, SPMIP2, KRT81, NHSL2, CRAMP1, SRCAP, SNX13, CLCN1, TBC1D2, NCALD, LAIR1, SLC32A1, ARHGEF7, ARHGAP33, CYP2J2, ARHGAP30, TARS2, EFCAB12, RUFY4, LRCH2, LENG8, CP, SIGLEC7, MMRN1, TMEM225, SI, OSBPL10, MINDY4, OIT3, TUFM, AAGAB, BRD9, ZNF442, NEURL2, LCAT, CHFR, INPP4A, GRIP1, PRIM2, RTL9, ITK, METRN, SHOC1, IGSF10, DCDC2, SLC22A10, LRP5, NBEA, APBA2, SPACA9, TAX1BP1, SLC22A9, POLRMT, NOA1, GRID2IP, TMEM132C, DNM2, LRIG3, XAB2, FERMT3, MYH2, CPA1, INPP5E, TARS3, ACTRT2, JAM2, GTF2IRD1, NPHS1, SPATA31C2, GSR, GPR37L1, SYNM, NUP155, KCNH4, P2RY14, NVL, PSIP1, KRT78, SLC34A2, ZNF681, ANKRD62, ASPM, FHIP1A, COL11A2, SPAG7
Column: 41467_2017_2602_MOESM4_ESM.xlsx-4_Somatic_SNVs-Gene_symbol
Caption: a cohort of 49 patients with LMS (non-uterine, n = 39; uterine, n = **1**)  Supplementary Data 1

Genes (261): ERG, TVP23A, VNN1, TEX2, COBLL1, CTBP2, SLC9A8, ALDH16A1, ATP2C1, THRAP3, ADAM11, RNF10, SUN3, PRRT2, UBE2QL1, EIF2S2, AFF3, VRTN, BCL10, ZNF454, TAS1R1, CDC42EP5, ABCA2, POLG, MED15, CBARP, CAAP1, ATOSA, RNF111, LMBRD2, FLNA, FAT1, SMARCA2, OR2T2, TM7SF2, IBTK, ADAMTSL4, AHI1, GASK1A, LARP7, GRM3, BRSK1, DEUP1, DIP2B, ESRRA, PHETA2, AKAP9, ASCL1, SUPT20H, NLRC5, TAPT1, GCKR, TEK, ERI2, PARD3, ATP6V1H, DDX60, PCDHGA10, DHRS9, PRB2, USP51, HLA-DQA1, RBM5, SMARCAL1, ZFHX3, TENM1, PARP14, POU3F1, TMEM97, WIPF1, FNDC7, CD93, LAMA4, TFDP2, TACC3, POMT2, GRM8, FOXP2, OFD1, CPNE2, TXNDC5, BOD1L1, PALM, CNPY3, ORC1, XRCC4, ATRX, FAM133A, ACP2, ZDHHC5, USP26, RTEL1, PABPC1, ABAT, TPM4, COL1A1, BICRAL, PCDHAC2, PCDH12, DSPP, AQR, TRH, RYR3, TPTE2, TUBGCP3, ZFP36L1, ZNF831, HLA-A, SCN7A, CLK3, HCRT, KDM3A, PLCB4, DCHS1, LRTM3, ATP11C, KRTAP5-7, RP1, CAPN6, OR4D9, DNA2, GKAP1, PTX4, ZSCAN2, G2E3, KMT2C, RFX7, ANXA6, EPS8L1, MATK, ARHGEF15, DNAAF4, NHLRC3, DST, AFF1, ADAMTS2, DNAJC13, SLC12A1, TP53, CCNP, ZNF425, GRHL3, CPN2, POLG2, DPF1, SLC12A7, ERF, RIF1, HLA-DQA2, DYNLT5, TLR7, HNRNPU, CAMK1, FGFRL1, RASA3, ALPP, FLT3LG, ATP2B3, SETD7, OSBPL5, ACSM4, TNS1, ZNF774, POU4F1, ATG9B, HIC2, SVEP1, DYNC2H1, BCORL1, MAPK6, CLVS2, SPESP1, ELAVL3, MTSS2, KCNK15, GOT1L1, FETUB, KRT10, TIMD4, TMEM60, SUPT20HL1, BAIAP2L2, SUPT5H, ZNF154, VEGFB, SLC23A2, BRDT, ADGRA2, ZNF124, MYO1B, ACTA2, TRIM77, BRD10, TCTN1, DOCK5, LTBP3, NAP1L2, SLC26A1, MINAR1, PODN, MICAL3, SEC31B, ABL2, PMEL, AMIGO1, UNC79, CHRNG, GBA3, ASXL3, PCDHGA9, CACNA1C, MYO16, LRCOL1, NYAP1, TMEM40, MAPK14, SMG7, MMP21, OPALIN, SYCP2, NDUFA10, CHRNE, ADAMTS18, ANP32B, LRIT3, SRCAP, FCRL3, TCHH, ACTB, FANCG, CERS3, TMEM151B, ZBTB21, LRP5, TRMT10B, MEST, DIAPH1, CTBS, SLC60A2, ATP8B1, ZNF236, CEP85L, UPF3A, PITPNC1, PRKCSH, SOCS6, SLC22A12, BMP2K, RP1L1, RB1, CATSPERT, SALL2, LIPK, XIRP2, PCGF3, WWTR1, TMEM106A, FYB1, DMRTA2, FHOD3, ITGA10
Column: 41467_2017_2602_MOESM4_ESM.xlsx-5_Somatic_indels-Gene_symbol
Caption: a cohort of 49 patients with LMS (non-uterine, n = 39; uterine, n = **1**)  Supplementary Data 1

Genes (13): TTC23, LYSMD4, CERS3, MEF2A, RB1, ASB7, IGF1R, SYNM, ADAMTS17, LPAR6, PGPEP1L, LRRC28, LINS1
Column: 41467_2017_2602_MOESM4_ESM.xlsx-7_GISTIC2_0_CNA_analysis-Unnamed_2
Caption: a cohort of 49 patients with LMS (non-uterine, n = 39; uterine, n = **1**)  Supplementary Data 1

Genes (18): ZNF750, PPDPFL, NARF, WDR45B, MCM4, CLXN, METRNL, TBCD, FN3K, PRKDC, QTGAL, CEBPD, SNAI2, SPIDR, RAB40B, UBE2V2, FN3KRP, FOXK2
Column: 41467_2017_2602_MOESM4_ESM.xlsx-7_GISTIC2_0_CNA_analysis-Unnamed_4
Caption: a cohort of 49 patients with LMS (non-uterine, n = 39; uterine, n = **1**)  Supplementary Data 1

Genes (43): CFAP97, DUX4, CDKN2AIP, PDLIM3, CLDN24, TRIML2, FAT1, FRG2, PRIMPOL, ING2, UFSP2, KLKB1, ZFP42, TRAPPC11, TLR3, CFAP96, IRF2, CENPU, ANKRD37, FAM149A, STOX2, NEIL3, AGA, CCDC110, SNX25, CASP3, DCTD, RWDD4, TRIML1, SORBS2, MTNR1A, HELT, CYP4V2, WWC2, GPR32, CLDN22, ENPP6, FRG1, SLC25A4, CLEC11A, F11, LRP2BP, ACSL1
Column: 41467_2017_2602_MOESM4_ESM.xlsx-7_GISTIC2_0_CNA_analysis-Unnamed_5
Caption: a cohort of 49 patients with LMS (non-uterine, n = 39; uterine, n = **1**)  Supplementary Data 1

Genes (37): KCNJ1, VPS26B, ANKRD10, NAXD, ING1, TEX29, CARS2, B3GAT1, KCNJ5, ARHGAP32, GLB1L3, NCAPD3, COL4A1, FLI1, IRS2, SNX19, BARX2, COL4A2, TP53AIP1, PRDM10, ST14, APLP2, NTM, THYN1, ACAD8, GLB1L2, SPATA19, NFRKB, IGSF9B, ADAMTS8, RAB20, ADAMTS15, ZBTB44, ARHGEF7, JAM3, OPCML, TMEM45B
Column: 41467_2017_2602_MOESM4_ESM.xlsx-7_GISTIC2_0_CNA_analysis-Unnamed_6
Caption: a cohort of 49 patients with LMS (non-uterine, n = 39; uterine, n = **1**)  Supplementary Data 1

Genes (62): TTLL10, B3GALT6, MRPL20, DVL1, PLEKHN1, TAS1R3, SLC35E2B, MIB2, AURKAIP1, SCNN1D, TNFRSF18, TNFRSF4, AGRN, TMEM240, HES5, GABRD, ANKRD65, PERM1, OR4F3, MMP23B, SAMD11, SKI, GNB1, C1QTNF12, PUSL1, NOC2L, KLHL17, CFAP74, FNDC10, TMEM278, OR4F5, RER1, C1orf159, ISG15, ATAD3A, CDK11B, PEX10, TNFRSF14, HES4, UBE2J2, PANK4, MORN1, INTS11, VWA1, ACAP3, OR4F16, ATAD3C, TMEM52, RNF223, CCNL2, PLCH2, SSU72, NADK, OR4F29, ATAD3B, MXRA8, CPTP, FAAP20, CDK11A, CALML6, SDF4, PRKCZ
Column: 41467_2017_2602_MOESM4_ESM.xlsx-7_GISTIC2_0_CNA_analysis-Unnamed_7
Caption: a cohort of 49 patients with LMS (non-uterine, n = 39; uterine, n = **1**)  Supplementary Data 1

Genes (9): SLC27A5, ZNF324B, MZF1, ZNF446, ZNF324, CHMP2A, TRIM28, ZBTB45, UBE2M
Column: 41467_2017_2602_MOESM4_ESM.xlsx-7_GISTIC2_0_CNA_analysis-Unnamed_14
Caption: a cohort of 49 patients with LMS (non-uterine, n = 39; uterine, n = **1**)  Supplementary Data 1

Genes (8): C2CD4C, MADCAM1, OR4F17, CIMAP1D, SPMAP2, MIER2, SHC2, PLPP2
Column: 41467_2017_2602_MOESM4_ESM.xlsx-7_GISTIC2_0_CNA_analysis-Unnamed_15
Caption: a cohort of 49 patients with LMS (non-uterine, n = 39; uterine, n = **1**)  Supplementary Data 1

Genes (67): ENTR1, DIPK1B, PNPLA7, NDOR1, DPH7, ANAPC2, LCNL1, NOXA1, CYSRT1, DPP7, FBXW5, NRARP, SAPCD2, CLIC3, TMEM141, EXD3, ABCA2, NPDC1, EDF1, RABL6, MAN1B1, EGFL7, LCN8, ENTPD8, TRAF2, SLC34A3, TUBB4B, CIMIP2A, TPRN, PMPCA, NELFB, DNLZ, ENTPD2, RNF208, LCN6, ARRDC1, PTGDS, TOR4A, LCN10, SEC16A, NOTCH1, PHPT1, SSNA1, MAMDC4, INPP5E, STPG3, C8G, AGPAT2, UAP1L1, CACNA1B, PAXX, CCDC183, AJM1, GPSM1, LCN12, EHMT1, NSMF, ZMYND19, FUT7, SNAPC4, GRIN1, RNF224, LRRC26, LCN15, MRPL41, TMEM203, CARD9
Column: 41467_2017_2602_MOESM4_ESM.xlsx-7_GISTIC2_0_CNA_analysis-Unnamed_16
Caption: a cohort of 49 patients with LMS (non-uterine, n = 39; uterine, n = **1**)  Supplementary Data 1

Genes (239): SNAP47, RAB3GAP2, COX20, OR14A16, GALNT2, GGPS1, DEGS1, WNT3A, OR13G1, OR2M3, NSL1, OR2T11, KIF26B, LEFTY1, DISP1, ACBD3, PRSS38, CDC42BPA, FMN2, SDCCAG8, SLC30A1, TRIM11, VASH2, OR2W3, CCSAP, MTARC2, OR2T4, GARIN4, H3-3A, RPS6KC1, RD3, SPRTN, DESI2, IRF2BP2, OR2M2, OR2T12, TRIM67, DRC8, RYR2, NTPCR, FLVCR1, TTC13, PPP2R5A, SPMIP3, NEK2, DNAH14, OR1C1, ITPKB, LPGAT1, OR2G3, RAB4A, OR14I1, ZNF669, PSEN2, OR2B11, TP53BP2, DISC1, ZNF124, MAP10, KCNK2, OR2T3, RNF187, SPATA17, TBCE, TFB2M, CNST, CNIH4, NVL, OR2L3, ZBTB18, GPR137B, ZNF678, TOMM20, PTPN14, TAF1A, PGBD2, EGLN1, PROX1, AKT3, CNIH3, INTS7, LYST, LIN9, MTR, ERO1B, LGALS8, ACTA1, MIXL1, ZNF672, TSNAX, SPATA45, C1orf198, RBM34, ZNF670, C1orf35, ENAH, H2AC25, AHCTF1, RHOU, EPHX1, EXOC8, BPNT1, CAPN9, SLC30A10, ANGEL2, BROX, WDR26, FH, CHRM3, HHAT, KCNK1, CATSPERE, OR2M5, RRP15, COA6, PGBD5, IBA57, SERTAD4, CCDC185, DUSP10, USH2A, SMYD3, EDARADD, OR2C3, ZNF496, OR2T29, OR2L2, OR2M7, ARV1, MIA3, WNT9A, OR2T2, SYT14, NID1, OR2T27, LYPLAL1, FAM89A, HNRNPU, MRPL55, NLRP3, KCTD3, TRIM58, OR11L1, OR2AK2, OR2M4, NENF, BATF3, JMJD4, ZP4, MTARC1, OR2T5, CAPN2, FSAF1, GPATCH2, OR2T8, H3-4, OR2L13, MAP1LC3C, DTL, GNG4, ADSS2, CAPN8, SDE2, KMO, TATDN3, OBSCN, SUSD4, C1orf115, VN1R5, CEP170, TLR5, TRIM17, GJC2, TARBP1, GUK1, GNPAT, LEFTY2, HHIPL2, LBR, AGT, ACTN2, RGS7, GREM2, ZNF695, SH3BP5L, AIDA, COG2, PACC1, H2BC26, ARF1, HEATR1, OR2T10, FBXO28, ARID4B, KCNH1, OR2L8, OR2T33, ATF3, PARP1, OR2G2, HLX, URB2, WDR64, OR2T34, CHML, SIPA1L2, SCCPDH, TGFB2, FAM177B, OR2T35, MARK1, GCSAML, OR2T1, OR2G6, TMEM63A, IARS2, OPN3, ESRRG, EXO1, B3GALNT2, ZNF692, PCNX2, OR6F1, SMYD2, STUM, TAF5L, PYCR2, SLC35F3, NUP133, OR2T6, ABCB10, RCOR3, CENPF, TRAF5, EPRS1, PLD5, OR14C36, SRP9, COQ8A
Column: 41467_2017_2602_MOESM4_ESM.xlsx-7_GISTIC2_0_CNA_analysis-Unnamed_18
Caption: a cohort of 49 patients with LMS (non-uterine, n = 39; uterine, n = **1**)  Supplementary Data 1

Genes (121): MRNIP, SH3PXD2B, FGF18, PDLIM7, ZNF354C, B4GALT7, PFN3, ZFP2, HIGD2A, BTNL9, UNC5A, ZNF354B, ZNF346, RPL26L1, COL23A1, MXD3, ERGIC1, DOK3, FAF2, GFPT2, FLT4, NPM1, MAPK9, DUSP1, MGAT4B, LMAN2, PRR7, HRH2, DDX41, CLK4, SLC34A1, RACK1, ATP6V0E1, N4BP3, MGAT1, SFXN1, UBTD2, EIF4E1B, DBN1, SNCB, PHYKPL, HNRNPAB, NOP16, SIMC1, TRIM7, PROP1, C5orf47, GABRP, OR4F29, CPEB4, GMCL2, LTC4S, MSX2, ZFP62, HNRNPH1, NEURL1B, CBY3, RUFY1, NSG2, KIAA1191, KCNMB1, OR4F3, TSPAN17, NKX2-5, TBC1D9B, BOD1, GPRIN1, STC2, FAM193B, RASGEF1C, MAML1, CDHR2, TLX3, ARL10, DOCK2, THOC3, BTNL8, CNOT6, C5orf58, CLTB, DRD1, FOXI1, HK3, EFCAB9, ZNF454, STK10, BTNL3, OR2Y1, ZNF354A, CPLX2, TRIM52, GRK6, INSYN2B, SCGB3A1, TRIM41, RMND5B, RAB24, RNF44, LCP2, NHP2, FBXW11, RANBP17, ZNF879, RNF130, SQSTM1, FGFR4, ADAMTS2, FAM153A, RGS14, BNIP1, CREBRF, CANX, PRELID1, GRM6, UIMC1, OR2V2, OR4F16, KCNIP1, TMED9, NSD1, F12
Column: 41467_2017_2602_MOESM4_ESM.xlsx-7_GISTIC2_0_CNA_analysis-Unnamed_20
Caption: a cohort of 49 patients with LMS (non-uterine, n = 39; uterine, n = **1**)  Supplementary Data 1

Genes (77): MAGEA3, MYOZ1, TM4SF4, UGT2B4, CST5, TM4SF5, TNNI1, PRSS1, C8A, SSX2, MYOD1, C9, REG1A, HCN4, GC, FGL1, FATE1, FABP1, UGT2B7, SST, SLC13A5, F9, APOF, AKR1D1, SLC25A47, CPN1, MYL2, MYADML2, BAAT, LMOD2, GLYAT, SLITRK6, LCE3A, TMEM132D, SLC2A2, MAGEB2, ZNF716, HRG, APOH, TRIM54, FGB, PPP1R17, PPP1R3A, DGKK, HAO1, CAV3, FBP2, HTR2C, TNP1, C10orf71, PLG, INS, CYP4F2, FGG, TMEM196, APOA1, CRP, C8B, ITIH1, IAPP, CHRND, CASP14, TNNT1, PITX3, LRG1, AZGP1, RBP2, CHRNA1, SPP2, F13B, CYP2B6, IGFBP1, CHRNA4, GAGE1, ACSM2A, ARG1, PAGE2
Column: 41467_2017_2602_MOESM4_ESM.xlsx-9_Gene_Ontology_analysis-Unnamed_1
Caption: a cohort of 49 patients with LMS (non-uterine, n = 39; uterine, n = **1**)  Supplementary Data 1

Genes (148): JARID2, CEMIP, DTNA, AIM2, DEAF1, TOM1L2, TRPM7, LRRK1, ZNF609, SMG6, ABR, ZNF461, CMKLR1, FN1, SLC66A2, NUBPL, ASRGL1, TBC1D5, MCRIP2, LRP5, MRTFA, PHTF2, HACD2, AFG2B, ERI1, OSBPL5, COL6A6, SEC23B, CPQ, KDM6B, KIF13A, SLC28A2, KANK2, ST8SIA1, LRCH1, UBR1, VPS39, XRRA1, TP53, SNX13, FBXL3, FMN1, EGFL6, DNAJC3, PPP4R2, GLI1, RFX7, SMARCA4, RARA, DSC2, TM7SF3, COL4A1, METTL2B, UBE2R2, TNIP1, TMEM87A, GPC5, MYH9, SPICE1, DUOXA2, GATM, NCOR1, CDC45, ZNF140, USP6, TRNT1, TULP4, SMARCA2, ATRN, GRM7, CPM, HMGA2, RCBTB2, GNA12, ADCY5, PC, MPPED2, UAP1, ARHGEF7, SEC61B, ELP5, MFHAS1, ISLR, MSH2, TMEM128, ITPR2, PRRC2C, ENTREP2, ASB7, EPS15, PTPRM, VCL, PELP1, FNDC3A, COLEC12, SAMD8, NR3C1, GABRB3, FER, DNAAF10, HLF, PPFIBP2, ZNF560, TOP3A, DIAPH3, MICALL2, PDIA6, CERS4, WSB1, STAG2, RNF217, MARF1, TNS1, DLG2, LTBP4, CDK8, GRID2, POLQ, GABARAPL1, CAMK2G, RB1, LGR4, EMC1, NPM1, WSCD1, CANX, BUD13, SLC12A1, BOC, TM9SF2, KREMEN1, CPNE5, SMTNL2, STK4, SHB, GLG1, PI15, MYH10, TRIM37, PNO1, PDE4D, PDE3A, ITM2B, FAM78B, MCPH1, PRR16, MEX3D, KDM1B
Column: 41467_2017_2602_MOESM4_ESM.xlsx-10_Fusion_transcripts-Unnamed_1
Caption: a cohort of 49 patients with LMS (non-uterine, n = 39; uterine, n = **1**)  Supplementary Data 1

Genes (144): HRH4, KCTD20, GSK3B, LYAR, SMCO2, NUP88, CADM3, DNAH9, NTNG1, ILF3, SPATA2, GABRA4, EPSTI1, NDE1, NLGN4Y, ENTREP2, DRC3, NXPH2, MACROD2, ADAM18, MRTFA, LARGE1, XIAP, FXR2, MID1, CAPRIN2, URGCP, DOCK6, LRP6, COL14A1, PLXNA4, ATP8A2, NLGN1, FRMD5, CYP19A1, ABR, TRPM7, AKAP6, SMYD4, ZNF718, CAMK2G, ITGA5, CEP78, SENP2, RAB7A, FANCC, TRIM58, HNRNPLL, TNRC18, USP22, KDM6B, CHSY1, KLHL42, EBPL, STK24, SAE1, JAKMIP2, SPSB4, TRPC7, SMG6, STX8, ZNF37A, FHIT, LEKR1, ADAM21, MYBBP1A, SHLD1, REEP6, DNAJC3, WDR90, VCL, LRBA, GATM, MAGI2, NDUFAF4, MYH9, ADCY5, SOSTDC1, SUCLG1, BIRC6, SLC28A2, ZNF706, NCOA7, LRMDA, GALNT16, MYH10, FHOD3, FLNA, SMARCA2, TXNL4A, COL1A1, MRPL48, DGKH, RPS6KA5, OTOA, IGFBPL1, GARRE1, IFTAP, TOP2A, NLRP7, CHRD, INO80, PAK2, KLF13, PGR, ZNF335, FMN1, DNMT1, EYS, COL11A1, RANBP17, STAT5B, TSR1, HORMAD1, MT1X, MFSD12, NRF1, RNASEH2B, C1orf105, DIAPH3, TNFSF12, PELI1, BLOC1S6, RFX7, MATN2, VWA8, SPIRE1, CLTA, FDFT1, ADAM12, TOP3A, CTSB, CXCR2, DCLK1, DUSP10, DNAH2, PEPD, MCEMP1, CSMD2, RAC1, NAALADL2, RB1, LDLRAD4, ABHD15
Column: 41467_2017_2602_MOESM4_ESM.xlsx-10_Fusion_transcripts-Unnamed_4
Caption: a cohort of 49 patients with LMS (non-uterine, n = 39; uterine, n = **1**)  Supplementary Data 1

Paper: PMC5762758
